Paper: PMC4033946
Gene lists read by software from the paper's tables and supplementary files (Rummagene). Names were converted to human gene symbols, whatever the organism studied; row order is not kept.

Column: pharmaceuticals-03-02709.nxml--Genetic_polymorphisms
Genes (5): CYP2C19, CYP2C9, EPHX1, GSTM1, UGT2B7
